Paper: PMC10743427
Source: Rummagene, which extracts columns of genes from supplementary tables. Genes are given as human symbols even where the study used another organism, and not in the table's order.

Column: ijms-24-17505.nxml--Gene
Caption: UniProt bioinformatics database (https://www.uniprot.org) (accessed on 10 September 2023), and these are shown in **Table 1**  Protein information associated with the enhanced anticancer effect of β-Lap by pKAL in HCT116-OxPt-R cellsAKT1BECN1BIRC5CASP8CCNA1CCNB1CCND1CD44CTNNB1EGFRH2AX/H2AFXHSP90AA1LDHAMAP1LC3BMAPK3PARP1PCNAPLCG1RELATERTTP53
Genes (20): AKT1, BECN1, BIRC5, CASP8, CCNA1, CCNB1, CCND1, CD44, CTNNB1, EGFR, HSP90AA1, LDHA, MAP1LC3B, MAPK3, PARP1, PCNA, PLCG1, RELA, TERT, TP53
